Source: Rummagene, which extracts columns of genes from supplementary tables. Genes are given as human symbols even where the study used another organism, and not in the table's order.

Genes (45): ACADSB, ACP3, AGR2, ANXA9, ARAP2, CBLN1, CCL28, DENND2D, EGR3, EMP2, ESR1, ETNK2, FBP1, FGFR4, FOXA1, FRK, GATA3, GRAMD2A, GSE1, HSPA12B, KIF12, KRT18, KRT8, LARGE1, LIPH, LRBA, MCCC2, MYB, NAT1, PPP1R3D, PREX1, RET, RHOB, S100A16, SCNN1A, SCUBE2, SIDT1, SLC39A6, SYT13, TACSTD2, TPD52L1, TSPAN13, ULK1, XBP1, ZNF552
Column: msb201159-s7.xls-Luminal-Gene_symbols; msb201159-s7.xls-Sheet1-Unnamed_0
Caption: Supplementary Table S XIIThe expression of luminal and basal marker genes in MCF-7 and transfected MDA-MB-231 cells

Genes (49): ANXA8, AVEN, B3GNT5, BICC1, BIRC3, CALD1, CARD9, CDH3, COL7A1, CX3CL1, CXCL1, ETS1, EVI2A, EVI2B, FBXL13, FOXQ1, FRMD6, FSTL3, GJB5, GSTP1, HES2, IL15, KIRREL1, KLHL4, KRT15, KRT16, KRT17, LOXL2, LY6K, MFGE8, MMP14, MSN, MT1E, MT1M, NNMT, PLAT, PROM1, PYHIN1, RIN1, SAMD9L, STAT4, TGFB1, TGM2, TNFAIP3, TRIM29, UCN2, UPP1, VGLL1, VTCN1
Column: msb201159-s7.xls-Basal-Gene_symbols
Caption: Supplementary Table S XIIThe expression of luminal and basal marker genes in MCF-7 and transfected MDA-MB-231 cells

Genes (1219): ABCA1, ABCB7, ABCC1, ABCC5, ABI1, ABLIM3, ABRACL, ACAA2, ACAD11, ACKR3, ACO1, ACOX3, ACP6, ACSL1, ACSL3, ACTR10, ACVR1, ACYP2, ADAR, ADAT1, ADCY6, ADD3, ADGRD1, ADM, ADNP, ADORA2B, AFAP1L2, AGA, AGO1, AGO2, AHRR, AJUBA, AKTIP, ALAD, ALDH1A3, ALDH3A1, ALDH3B2, ALDH5A1, ALDH6A1, ALDH9A1, ALKBH3, AMIGO1, AMIGO2, AMMECR1L, AMOTL2, ANGPTL4, ANK3, ANKIB1, ANKMY2, ANKRA2, ANKRD17, ANKRD35, ANKRD50, ANKS1A, ANXA3, ANXA4, AOPEP, AP1G1, AP2B1, APCDD1, APLP2, APOBEC3B, APP, APPL2, AQP11, ARFGAP3, ARHGAP12, ARHGAP35, ARHGEF3, ARHGEF5, ARID1A, ARIH1, ARL16, ARL4A, ARL4C, ARL6IP1, ARL6IP5, ARL8B, ARMC1, ARMCX1, ARMCX3, ARMH3, ARNT, ARPC1A, ARPC3, ARPC5, ARRDC4, ARSD, ARSF, ARSG, ASAH1, ASB9, ASCC1, ATG12, ATG14, ATG4A, ATOSA, ATP1B1, ATP2A3, ATP2B1, ATP6V0A1, ATP6V1A, ATP6V1B2, ATP9A, ATRN, ATXN2, ATXN7L3, B4GALT4, BACE1, BAK1, BAMBI, BARX1, BASP1, BBS2, BBS4, BCAR3, BCDIN3D, BCKDHB, BCL2L1, BCL6, BCL9L, BDKRB1, BEX2, BEX3, BICRAL, BIK, BLNK, BMAL1, BMF, BMP4, BNIP3, BORCS7, BPGM, BPTF, BRAP, BRD1, BRD2, BRD7, BST2, BTBD10, BTBD3, BTBD7, BTG1, BTG2, C10orf88, C11orf52, C11orf71, C14orf93, C1D, C1orf115, C1orf210, C1orf53, C2CD5, CA5B, CAB39, CABLES1, CACFD1, CALCOCO1, CAMK1D, CAMK2N1, CAPN5, CASP9, CAST, CAT, CAVIN1, CBFA2T2, CBLB, CBX4, CBX6, CBX8, CCDC28A, CCDC6, CCDC83, CCDC92, CCN2, CCNDBP1, CCNG1, CCNG2, CCNT1, CD24, CD55, CDC42EP4, CDC50A, CDH1, CDH11, CDH3, CDK11A, CDK11B, CDK19, CDK2AP1, CDK6, CDK7, CDKN1B, CDKN2B, CDKN2C, CDYL, CEACAM5, CEACAM6, CEMIP2, CEP72, CEP76, CERK, CERT1, CETN3, CFAP206, CFL2, CGGBP1, CGN, CHD3, CHD8, CHIC2, CHKA, CHMP1B, CHMP4C, CHST15, CIRBP, CITED2, CLIP2, CLN8, CLPX, CLSTN2, CLU, CNOT11, CNOT6, CNOT8, COBL, COBLL1, COL4A2, COL4A5, COL5A1, COMMD2, COP1, COPG2, COQ10A, COQ2, COQ5, CORO2A, CPE, CPNE4, CPT1C, CRACDL, CRADD, CREBBP, CRIM1, CRISPLD2, CRK, CRKL, CRY1, CRYBB2, CSTA, CSTF2T, CTCF, CTDSP2, CTNNA1, CTNND1, CTNND2, CTSL, CTSV, CUL4B, CYB5D2, CYFIP1, CYFIP2, CYP1A1, CYP27A1, CYP4F11, DBI, DCAF5, DCP1B, DDHD2, DENND2C, DEPDC1B, DET1, DGKA, DGKD, DHX38, DHX8, DLG3, DLL1, DNAAF10, DNAAF9, DNAJB1, DNAJB2, DNAJC15, DNM3, DNMT3B, DOP1B, DORIP1, DPP8, DPY19L3, DPYSL2, DRG1, DROSHA, DSP, DTX3L, DTX4, DUSP10, DUSP5, DYNC1I2, DYRK1B, E2F8, EAPP, ECI2, EDN1, EDN2, EEF2K, EFCAB14, EFEMP1, EFHD1, EFNA1, EFNB2, EGLN3, EID2, EIF2AK1, EIF2AK3, EIF4B, EIF4EBP3, ELF2, ELF3, ELOVL7, EMILIN3, ENC1, ENPP1, ENTPD4, EP300, EPAS1, EPB41L2, EPB41L5, EPHA4, EPHB3, EPN3, EPPK1, EPS8, ERBB2, ERBB3, ERCC3, ERMAP, ERMP1, ERRFI1, ESRP1, ESYT2, ETV2, EXOC1, EXOC8, EXT1, F11R, FAIM, FAM107B, FAM110B, FAM110C, FAM114A1, FAM117A, FAM120B, FAM193A, FAM199X, FAM78A, FAM8A1, FASTKD5, FBN2, FBXL2, FBXO33, FBXO6, FBXO8, FBXW11, FCHO2, FGF13, FIRRM, FNBP1, FNBP1L, FOXA1, FOXJ3, FOXN3, FOXQ1, FRAT1, FRMD6, FSCN1, FTH1, FTO, FUBP3, FUNDC1, FUT8, FZD2, FZD5, FZD7, FZD8, GABARAPL2, GABBR2, GABRP, GABRR2, GADD45A, GADD45G, GALC, GALNT11, GALNT12, GAPVD1, GAREM1, GARRE1, GATA3, GATA6, GATAD1, GBE1, GBF1, GFPT1, GHITM, GINM1, GLG1, GLTP, GLUD2, GMCL1, GMEB1, GMPR2, GNB1, GNG10, GNPTAB, GNS, GOLGA1, GOLGA2, GOLPH3, GOLPH3L, GPATCH8, GPC4, GPNMB, GPR137B, GPR160, GPR37, GPRASP2, GPSM2, GRAMD2B, GRB14, GRB7, GRHL2, GRHL3, GRTP1, GSR, GSTM3, GSTM4, GTF2E2, GTF2I, GYG2, H1-0, H2AC11, H2AC6, H2AC8, H2AZ2, H2BC21, H3C10, HADHA, HARS2, HBP1, HDHD2, HEATR5A, HEBP1, HEBP2, HERC3, HERPUD1, HERPUD2, HES1, HEXB, HEY1, HHAT, HHEX, HIBADH, HIF1AN, HIP1, HIPK1, HMCN1, HMG20A, HMGB3, HMGCR, HMGCS1, HMGN4, HOMEZ, HOXA5, HOXC10, HOXC11, HOXC13, HOXC6, HOXC9, HP1BP3, HPS3, HPS5, HSD17B11, HSPA1B, HTATSF1, HTRA1, ID1, ID2, ID3, ID4, IFI27, IFI35, IFT20, IFT22, IGBP1, IGF2R, IGFBP3, IGFL1, IL10RB, IL13RA1, IL1R1, ILRUN, IMPA1, INA, INAVA, INPP5A, IQGAP1, IRF2, IRF2BPL, IRF6, IRX5, ISCU, ITFG1, ITGB4, ITGB6, ITM2B, JDP2, KBTBD4, KBTBD7, KCNJ3, KCNJ8, KCNK1, KCTD10, KCTD21, KCTD3, KDM3A, KDM3B, KDM4A, KDM5B, KDM6A, KHDC4, KHNYN, KIAA0319L, KIAA0513, KIAA1549, KIF1B, KIF20A, KIF3B, KIF4A, KIFBP, KITLG, KLC1, KLF3, KLF5, KLF6, KLHDC2, KLHDC8B, KLHL12, KPNA6, KYNU, L1CAM, LACTB, LAMA5, LAMB2, LAMC1, LAMP2, LARP6, LATS2, LDAF1, LDLRAD4, LEPROT, LETMD1, LGALS8, LGI2, LHFPL2, LHX2, LIMA1, LIMK2, LIN7A, LIPH, LITAF, LMBRD1, LMTK3, LNPEP, LNX1, LPIN2, LRBA, LRP10, LRP11, LRRC42, LRSAM1, LSM14A, LTBP1, LXN, LYN, LYPD1, LYPD3, LYSMD3, MAB21L4, MAL2, MALL, MAML1, MAN2A1, MAN2B2, MANSC1, MAP2, MAP2K4, MAP3K5, MAP3K9, MAP4K3, MAP4K4, MAPK10, MAPK14, MARCKS, MARF1, MARK2, MARVELD3, MATN2, MCCC1, MCU, ME1, MECP2, MED20, MED28, MED29, MEGF9, MEIS2, METTL18, METTL25, MEX3B, MFHAS1, MGME1, MICAL2, MICU1, MID2, MIDEAS, MISP, MITD1, MKNK2, MKRN1, MLLT11, MMUT, MNMIP1, MOAP1, MON1B, MORF4L1, MOSPD1, MPZL2, MRFAP1L1, MRPS28, MSX2, MTARC1, MTCH2, MTCL1, MTFR1L, MTUS1, MUCL1, MX1, MYADM, MYD88, MYH10, MYLIP, MYO18A, MYO1B, MYO1E, MYO5B, MYO5C, MYO6, N4BP3, NAA40, NAT1, NBEA, NBR1, NCBP3, NCK2, NCOA1, NCOA2, NCOA3, NCOA6, NDRG3, NDRG4, NECTIN4, NEDD9, NELL2, NEO1, NET1, NFKBIZ, NFRKB, NHSL3, NIPSNAP2, NIPSNAP3A, NPC2, NPNT, NPTN, NR1D2, NR2C2, NR3C1, NRBP1, NREP, NRP1, NSMCE3, NTAN1, NTN4, NUAK1, NUBPL, NUDT4, NUF2, NXF1, NXN, OAS3, OAT, OCRL, OGA, OGT, OS9, OSBPL2, OSR2, PACSIN2, PAFAH1B1, PAK2, PALLD, PALS1, PAM, PAN3, PAPSS1, PAQR8, PARN, PARP4, PARP9, PAXIP1, PCDH10, PCDHA1, PCDHAC2, PCDHB10, PCDHB14, PCDHB2, PCED1B, PCMTD2, PCSK2, PCTP, PDGFA, PDHB, PDLIM1, PDLIM5, PDP1, PDPK1, PDSS2, PEX13, PGM1, PGM3, PGM5, PHACTR2, PHACTR4, PHF1, PHF12, PHF2, PHLPP1, PHYH, PIAS1, PIAS3, PICALM, PIGB, PIGF, PIGP, PIGV, PIK3C2B, PIK3CB, PIK3IP1, PIK3R1, PIK3R3, PIK3R4, PINK1, PIR, PJA1, PJA2, PKP1, PKP4, PLAC8, PLEC, PLEKHA2, PLEKHA5, PLEKHA7, PLEKHF2, PLIN2, PLK2, PLPP1, PLPP3, PLPP6, PLS1, PLXDC2, PMEL, PMP22, PNMA1, PNPLA8, PNRC1, POLR3GL, POP4, PPARG, PPIC, PPL, PPP1R13L, PPP1R15A, PPP1R15B, PPP1R2, PPP1R3C, PPP2R2D, PPP3CA, PPP3CB, PPP4R3A, PPT1, PRDM4, PRELID3A, PRICKLE1, PRKAB2, PRKAR1A, PRKAR2B, PRKCH, PRKCI, PRMT2, PRNP, PRPS1, PRPSAP1, PRR15, PRSS8, PRUNE1, PSCA, PSD3, PSMC5, PTBP3, PTGER4, PTK6, PTP4A2, PTPN3, PTPN4, PTPRF, PTPRJ, PUDP, PUM1, PXDN, PXN, PXYLP1, PYGL, QNG1, QPCT, RAB11A, RAB11FIP4, RAB13, RAB22A, RAB2B, RAB3D, RAB4A, RAB5B, RAB9A, RABGAP1, RAD21, RAD54L2, RAI2, RALB, RALBP1, RAMAC, RANBP9, RAP1GAP2, RAPGEF1, RARG, RASA1, RASA4, RASD1, RASSF3, RASSF5, RBL2, RBM3, RBM4B, RBM5, RBMS1, RCAN3, RDH14, REEP5, RETSAT, RFX5, RGL1, RHBDF1, RHOBTB2, RIN2, RIPK1, RIPK4, RIPPLY3, RIT1, RMND5A, RNASEL, RND3, RNF11, RNF13, RNF14, RNF144B, RNF146, RNF149, RNF169, RNF19A, RNF19B, RNF20, RNF214, RNF34, RNF39, RNF43, ROBO1, RPRM, RPS23, RRAGD, RSBN1, RTL5, RUNDC1, RWDD2A, S100A10, S100A14, SALL4, SAMD13, SAMD4A, SAP130, SARAF, SASH1, SAT1, SCAF8, SCARB2, SCCPDH, SCD, SCHIP1, SCRN1, SCYL3, SDCBP, SDHAF4, SDK1, SEC11A, SEC23A, SEC24B, SECISBP2, SELENOK, SELL, SEMA3F, SEPHS2, SERINC3, SERPINB1, SERPINE2, SESN1, SESTD1, SETBP1, SGCE, SGCG, SGMS1, SGPL1, SH2B3, SH2D6, SH3BGR, SH3BGRL2, SH3BP4, SH3BP5, SH3RF1, SHROOM2, SHTN1, SIDT1, SIPA1L2, SLC11A2, SLC12A5, SLC16A14, SLC16A2, SLC17A5, SLC25A20, SLC25A43, SLC26A11, SLC27A6, SLC2A10, SLC31A2, SLC33A1, SLC35A1, SLC35D2, SLC35E1, SLC39A10, SLC49A4, SLC6A14, SLC6A7, SLC7A6OS, SLC9A2, SLC9A6, SLIT2, SLTM, SLU7, SLX4IP, SMAD3, SMAD7, SMAP1, SMG7, SMS, SMURF1, SMYD3, SNAI2, SNAP23, SNAP29, SNIP1, SNN, SNX27, SNX30, SNX7, SNX9, SOCS2, SON, SORT1, SOX2, SOX9, SP1, SP110, SPAG1, SPAG5, SPATA7, SPDL1, SPIRE1, SPOP, SPPL2A, SPRY1, SQOR, SRD5A1, SRGAP1, SRI, SRPK2, SRSF5, SSBP2, SSBP3, SSH1, ST13, ST3GAL1, ST3GAL5, ST8SIA4, STAT1, STAT4, STAU1, STAU2, STON1, STPG1, STT3A, STX12, STX16, STX3, STX6, STXBP1, STXBP5, SUCLG2, SUDS3, SUMF1, SUOX, SUPT6H, SUSD1, SUSD6, TAB2, TANC2, TANK, TAPBP, TARBP1, TBC1D9, TC2N, TCAF1, TCAIM, TCF7L1, TCF7L2, TDRD7, TEAD3, TENT5B, TESK2, TFAP2A, TGFB2, TGFBI, TGOLN2, THAP1, THG1L, THSD1, TIMMDC1, TIMP2, TIMP3, TIPE1, TLE1, TM2D2, TM2D3, TM9SF2, TMEM117, TMEM125, TMEM128, TMEM131L, TMEM139, TMEM140, TMEM14A, TMEM14B, TMEM230, TMEM263, TMEM45B, TMEM50B, TMEM60, TMEM65, TMEM69, TMTC2, TNFAIP1, TNFAIP8, TNFRSF11B, TNFRSF21, TNPO3, TNS3, TOB1, TOM1, TOP2B, TOR1AIP1, TOX2, TOX4, TP53BP2, TP53INP1, TPK1, TPM4, TPP1, TPST1, TRAFD1, TRAK2, TRAM2, TRAPPC6B, TRIM16, TRIM24, TRIM25, TRIM37, TRIM39, TRIM45, TRIM52, TRIP4, TRRAP, TSC1, TSC22D3, TSPAN3, TSPAN31, TSPAN6, TSPYL4, TTC3, TTC7B, TTC8, TUBD1, TUFT1, TUSC3, TXNDC16, TXNIP, TXNL4A, TXNRD1, TYRP1, UBD, UBE2E2, UBE2H, UBE4B, UBL3, UBN1, UBP1, UBQLN2, UBR1, UBTD2, UFL1, UGT1A1, UGT1A4, UNC50, UPK1A, USP3, USP30, USP32, USP40, USP6NL, UVRAG, VAV2, VEGFC, VGLL4, VMP1, VPS39, VPS4B, VPS54, VPS9D1, VTCN1, WAC, WASHC2C, WASHC3, WASHC5, WDFY1, WDR20, WDR7, WDSUB1, WEE1, WIPI1, WNT7B, WSB2, WTIP, WWC3, XPC, XPO7, YAP1, YIPF1, YLPM1, YPEL2, YPEL3, YPEL5, YWHAB, YWHAZ, ZBED1, ZBTB4, ZBTB43, ZC3H12A, ZC3H7A, ZC3HAV1, ZCCHC8, ZDHHC23, ZDHHC7, ZFAND3, ZFP36L2, ZFYVE1, ZFYVE26, ZHX2, ZKSCAN1, ZKSCAN4, ZMYND8, ZNF211, ZNF217, ZNF275, ZNF281, ZNF410, ZNF436, ZNF641, ZNF652, ZNF766, ZNF786, ZNF791, ZNFX1, ZSCAN16, ZSCAN31, ZSWIM5, ZYG11B
Column: msb201159-s4.xls-geneAnnotation_DownRegulated-gene_symbol
Caption: Supplementary Table S IXList of E2 down-regulated genes in MCF-7 cells

Genes (26): ADCY9, BTG1, CCND1, CRADD, CXCR4, DUSP1, GADD45B, INHBB, IRX5, JAK1, JUNB, KLF6, KLF9, LDLR, MCM3, NR2C1, PLK2, POLA2, RASGRP1, SATB1, SDC4, SLK, SMAD3, STC1, STC2, TGFBR2
Column: msb201159-s6.xls-common_reported_E2genes-Unnamed_7
Caption: Supplementary Table S XIList of previously reported E2-regulated genes that regulate in our MCF-7 and transfected MDA-MB-231-ER+FOXA1+GATA3 cells

Genes (634): A4GALT, ABCE1, ACADS, ACD, ACOT4, ACP5, ACR, ACTL10, ACTL8, ADAMTS14, ADCY3, ADORA1, ADSL, AGR3, AGXT2, AKAP1, AKAP5, AKNA, ALKBH2, ALKBH6, AMD1, AMPD2, AMZ1, ANKH, ANKRD13B, ANKRD16, ANKRD2, ANXA13, AOC2, AP1B1, AREG, ARHGEF15, ARHGEF25, ARTN, ASB13, ASPNAT, ASPSCR1, ATAD3A, ATP1B2, ATP6V1C2, ATRIP, ATXN7L2, AUP1, AXIN1, B3GNT4, B4GALT2, B4GALT7, BCL2L10, BCS1L, BIRC3, BLVRB, BOP1, BRI3BP, BYSL, C1QTNF6, C1orf35, C5AR2, C8B, CA12, CA2, CACNA1B, CALCR, CARD10, CBFA2T3, CCDC86, CCM2L, CCN5, CCNQ, CD320, CDC42EP1, CDC45, CDC7, CDCA7, CDH26, CDK20, CDT1, CEBPZ, CELSR2, CHAC2, CHAF1B, CHCHD4, CHCHD6, CIART, CISH, CITED1, CITED4, CLCA1, CLDN5, CLEC10A, CLMB, CLMP, CLPP, CMTM7, CNIH2, CNNM1, CNTN2, COL18A1, COLGALT1, COX6B2, COXFA4L3, CPNE9, CPSF4, CSK, CTR9, CTRB2, CTSD, CUEDC1, CXCL12, CYC1, CYP24A1, CYP27B1, DCDC2B, DCLRE1A, DCPH1, DDIAS, DDX10, DDX21, DDX28, DDX39A, DDX55, DEGS2, DENND4B, DEPTOR, DEXI, DHCR7, DHODH, DHX34, DHX37, DIO3, DKC1, DMRTA2, DNAJC12, DNPEP, DNTTIP2, DOK1, DOK7, DPH2, DTL, DUS2, DUSP11, DVL1, DYNLT3, E2F1, E2F2, ECE2, EEF1E1, EEIG1, EGR3, EIF4EBP1, ELOVL2, ENTREP1, EPS15L1, ERAL1, EXO1, EXOSC4, EXOSC5, F12, FABP5, FADS2, FAM216A, FAM222A, FAM86B1, FARSA, FASTKD4, FCHO1, FCRLB, FERRY3, FGG, FJX1, FKBP4, FLAD1, FOLR3, FOS, FOSL1, FOXA3, FOXC1, FSD1, FUT4, FXYD6, GAB2, GAB4, GALNT4, GASK1B, GEMIN4, GEMIN5, GINS2, GINS3, GLA, GNB1L, GNB3, GNG8, GNL3, GPANK1, GPER1, GPR68, GPT2, GRAP2, GREB1, GRWD1, GSC, GTF2H2, GTPBP3, GTPBP6, HAGHL, HAUS7, HBA1, HBA2, HBQ1, HCK, HCN4, HCST, HDAC11, HEY2, HK2, HLA-DMA, HMBS, HOXC4, HPDL, HS3ST3A1, HS3ST3B1, HSPB8, HSPG2, HYAL2, ICAM3, IER3, IFRD2, IGFBP4, IGSF1, IL15RA, IL17RB, IL27RA, IL32, IMP4, IPO4, IRF8, IRX1, ISG20, ISOC2, ITGB3BP, ITIH3, JMJD4, KATNB1, KCNF1, KCNK15, KCNK16, KCNK5, KCNK6, KHK, KISS1R, KIT, KLF1, KLF16, KLHL21, KLK14, KNG1, KRT13, KRT19, KRT9, L3HYPDH, LELP1, LENG9, LETM1, LHX4, LIMS2, LMBR1, LMNTD2, LOXL3, LRFN4, LRP3, LRP8, LRRC61, LSP1, LURAP1, LY6H, LYAR, MAFB, MANEAL, MAPKAPK3, MASTL, MATN4, MBOAT1, MCAT, MCM10, MCM2, MCM5, MCM7, MCRIP2, METTL1, METTL8, MICAL2, MICB, MLKL, MLST8, MLXIPL, MMACHC, MON1A, MPHOSPH10, MPI, MPP2, MPST, MPV17L2, MREG, MRM3, MROH6, MRPL1, MRPL12, MRPL14, MRPL17, MRPL34, MRPL4, MRPS12, MRPS2, MRPS23, MRTO4, MSTO1, MTFP1, MYB, MYBBP1A, MYBL1, MYBL2, MYC, NAA10, NAB2, NADSYN1, NANOS3, NAT10, NBL1, NDUFAF4, NHERF1, NIFK, NIP7, NLE1, NOC3L, NOC4L, NOL6, NOL8, NOLC1, NPM3, NPY1R, NRARP, NRIP1, NRROS, NSUN5, NT5M, NTHL1, NTNG2, NUFIP1, NUP35, NXT1, OCA2, ODAM, OLFML3, ONECUT3, OR7C2, ORC3, ORC6, OSGIN1, OTUD6B, OTX1, P2RX5, P2RY1, P2RY2, P3H4, PADI3, PAQR4, PBK, PCDHA6, PCOLCE2, PCP4, PCYOX1L, PDCD2L, PDSS1, PDXP, PDZK1, PELP1, PFAS, PGLYRP2, PGLYRP4, PGR, PHETA2, PHF5A, PHLDA1, PIGR, PIM1, PINX1, PISD, PITX1, PITX3, PKIB, PKMYT1, PLAC1, PLOD2, PMAIP1, PMPCA, PNPT1, POC5, PODXL2, POFUT4, POLD2, POLE2, POLR1B, POLR1C, POLR1G, POLR1H, POMZP3, PPAN, PPFIA3, PPIF, PPP1R1B, PPRC1, PRADC1, PRAMEF1, PRIM1, PRM1, PRMT2IP, PRMT5, PROKR2, PROP1, PRR5, PRR7, PRSS23, PRSS50, PSMG3, PTDSS2, PTPRT, PUS1, PUSL1, PYCR1, PYCR3, RAB17, RAB31, RAB3A, RAMP3, RAPGEFL1, RARA, RASGRP1, RASL10A, RAVER1, RBM24, RBP7, RCL1, RCN1, RELB, RELL2, RERG, REST, RET, RFLNB, RHBDF2, RHOD, RHOF, RIBC2, RIOK1, RIPPLY2, RITA1, RLN1, RLN2, RNASEH2A, RNF126, RNF138, RNF151, RPF2, RPL38, RPP25, RPP38, RPP40, RPUSD1, RPUSD2, RRP1, RRP15, RRP9, RRS1, RSL1D1, RSPO3, RUBCNL, RUSC2, SAC3D1, SCARF2, SCNN1B, SCO2, SDF2L1, SEC31B, SEMA3B, SEMA3C, SERPINA3, SERPINA9, SERPINF1, SFXN2, SFXN4, SGK3, SHBG, SHH, SIAH2, SIGLEC15, SINHCAF, SLAMF6, SLAMF9, SLC12A8, SLC16A8, SLC19A1, SLC19A2, SLC1A5, SLC22A12, SLC22A4, SLC22A5, SLC25A10, SLC25A19, SLC25A22, SLC25A24, SLC25A45, SLC27A4, SLC29A1, SLC2A1, SLC38A12, SLC3A2, SLC47A1, SLC52A2, SLC68A1, SLC7A5, SLCO4A1, SLCO5A1, SLURP1, SMCO1, SMR3B, SMTNL2, SMYD5, SNAI1, SNAPC2, SPOUT1, SPP2, SRM, SRPRB, SSB, SSBP4, STC2, STX11, SULT2B1, SYBU, SYNGR1, SYT12, SYTL5, TAAR5, TAF4B, TAMALIN, TAPBPL, TBL3, TEKTL1, TELO2, TEX30, TFAP4, TFF1, TFF3, TGFA, TGM2, TH, THAP4, THAP7, THEM6, TIFA, TIGD5, TIMM9, TIMP4, TIPARP, TIPIN, TK1, TLCD3A, TMEM120B, TMEM138, TMEM164, TMEM52, TMEM64, TMPRSS3, TOMM40, TPD52L1, TRABD, TRARG1, TREML2, TREX2, TRMT1, TRMT10C, TSKU, TTC16, TTC5, TTLL11, TUBA3D, TXLNG, U2AF1L4, UBIAD1, UBTD1, UCK2, UGCG, UGT1A10, ULK3, UNG, USP31, UTP15, UTP20, UTP4, VASN, VRK1, VSTM2L, VXN, WDR12, WDR3, WDR43, WDR46, WDR74, WDR81, WDR89, WRAP73, WRN, XBP1, XRCC2, XRCC3, YRDC, ZMYND19, ZNF146, ZNF239, ZNF367, ZNF470, ZNF485, ZNF488, ZNF511, ZNF516, ZNF526, ZNF57, ZNF581, ZNF593, ZNF614, ZNF691, ZNF703, ZNHIT2, ZNRD2, ZNRF3
Column: msb201159-s3.xls-geneAnnotation_UpRegulated-gene_symbol
Caption: Supplementary Table S VIIIList of E2 up-regulated genes in MCF-7 cells

Genes (50): AVEN, BICC1, BIRC3, CALD1, CARD9, CDH3, CGAS, COL7A1, CX3CL1, CXCL1, ETS1, EVI2A, EVI2B, FBXL13, FOXQ1, FRMD6, FSTL3, GABRP, GJB5, GSTP1, HES2, IL15, KIRREL1, KLHL4, KRT15, KRT16, KRT17, LOXL2, LY6K, MFGE8, MMP14, MSN, MT1E, MT1M, NNMT, NYNRIN, PLAT, PROM1, PYHIN1, RIN1, SAMD9L, STAT4, TGFB1, TGM2, TNFAIP3, TRIM29, UCN2, UPP1, VGLL1, VTCN1
Column: msb201159-s8.xls-basal_marker_genes-Gene_symbol
Caption: Supplementary Table S XIIIList of luminal and basal marker genes with ER, FOXA1 and GATA3 binding

Genes (48): ACADSB, ACP3, AGR2, ANXA9, CACFD1, CBLN1, CCL28, DENND2D, EGR3, EMP2, ESR1, ETNK2, FBP1, FGFR4, FOXA1, FRK, GATA3, GRAMD2A, GSE1, HSPA12B, KIF12, KRT18, KRT8, LARGE1, LIPH, LRBA, MCCC2, MYB, NAT1, PPP1R3D, PREX1, RET, RHOB, S100A16, SCNN1A, SCUBE2, SIDT1, SLC39A6, SPMIP5, SPTSSB, SYT13, TACSTD2, TMEM229B, TPD52L1, TSPAN13, ULK1, XBP1, ZNF552
Column: msb201159-s8.xls-luminal_marker_genes-Gene_symbol
Caption: Supplementary Table S XIIIList of luminal and basal marker genes with ER, FOXA1 and GATA3 binding

Paper: PMC3202798
